Source: Rummagene, which extracts columns of genes from supplementary tables. Genes are given as human symbols even where the study used another organism, and not in the table's order.

Genes (5): SCN1B SCN2B SCN3B SCN4B SCN5A
Column: PHY2-6-e13787.nxml--Gene_name
Caption: Real‐time PCR was performed in triplicates for every sample using primers listed in Table **1**  Oligonucleotide sequences of the primers used for RT‐PCRSCN5ASCN1BSCN2BSCN3BSCN4B18S

Paper: PMC6046646
